Paper: PMC9824942
Gene lists read by software from the paper's tables and supplementary files (Rummagene). Names were converted to human gene symbols, whatever the organism studied; row order is not kept.

Column: 13148_2023_1422_MOESM7_ESM.xlsx-topEPI-Epi-X-Unnamed_1
Caption: up‐regulated or down‐regulated methylation levels had complex interactions in the signaling network (Additional file **7**)  Additional file 7: Table S7. Essential differentially methylated genes in epigenetic function modules and related genes in signaling network
Genes (24): CSF2RB ESR2 FGF17 FGF2 FOXA2 FSTL1 GABRA4 IKBKE IL19 IL23R ITK LNX1 LOXL1 LTA RAPGEF2 SOSTDC1 SPINT2 STAT4 TGFBR1 TRAF1 TREM2 TYROBP VDR VWF

Column: 13148_2023_1422_MOESM4_ESM.xlsx-S4A-Female-GGO-Table_S4A_Genetical_discrepancies_between_SPLC_and_sMPLc_patients; 13148_2023_1422_MOESM4_ESM.xlsx-S4B-Male-GGO-Table_S4B_Genetical_discrepancies_between_SPLC_and_sMPLc_patients; 13148_2023_1422_MOESM5_ESM.xlsx-Pts_with_GGO_age_40-Table_S5A_Genetical_discrepancies_between_SPLC_and_sMPLc_patients; 13148_2023_1422_MOESM5_ESM.xlsx-Pts_with_GGO_40_age_60-Table_S5B_Genetical_discrepancies_between_SPLC_and_sMPLc_patients; 13148_2023_1422_MOESM5_ESM.xlsx-Pts_with_GGO_age_60-Table_S5C_Genetical_discrepancies_between_SPLC_and_sMPLc_patients
Caption: with GGO lesions, BRAF mutation was more found in the sMPLC group (16.3% vs. 2.**4**)  Additional file 4: Table S4. (A–F) Genetical discrepancies between SPLC and sMPLc patients
Genes (208): ABCC11 ACIN1 ACTG1 AKT1 AKT2 ANKRD30A APC ARAF ARID1A ARID1B ARID2 ATM ATP12A ATR ATRX AURKA AXIN1 AXIN2 B2M BARD1 BBS9 BCL10 BCOR BCORL1 BMPR1A BRAF BRCA1 BRCA2 BRD2 BRD4 BRIP1 BTK C1QA CARD11 CDC73 CDH11 CDH18 CDH23 CDK4 CDKN2A CDKN2B CHEK2 CREBBP CRLF2 CSF1R CTNNA1 CUL3 CYLD DAXX DDR2 DIAPH1 DOT1L EGFR EIF4A2 ELF3 EP300 EPAS1 EPHA3 EPHA5 EPHB1 EPHB2 EPHB6 ERBB2 ERCC4 ERG ERRFI1 ESR1 EXT1 FANCC FANCM FAT1 FAT2 FBXW7 FCRL4 FGFR1 FGFR2 FGFR3 FGFR4 FH FLT1 FLT3 FLT4 FMR1 FOXA1 GATA3 GNAS GRIN2A HCLS1 HGF HNF1A HOXA11 IFITM3 IFNG IGF1R IKBKE IKZF1 IL7R JAK1 JAK3 KAT6A KCNJ5 KCNQ2 KDM5C KEAP1 KMT2A KMT2C KRAS LRP1B LRP2 MAD1L1 MAF MAP2K1 MAP3K1 MAX MDM2 MED12 MET MITF MSH6 MST1R MTOR MYC MYD88 NAV3 NBN NCOR1 NF1 NF2 NFKBIA NOTCH1 NOTCH2 NQO1 NRXN1 NSD1 NTRK1 NTRK2 NTRK3 PALB2 PAX5 PCK1 PDGFRB PIK3CA PIK3CB PIK3R1 PKHD1 PLCG1 PLCG2 POLE POT1 PPP2R1A PRDM1 PREX2 PRKAR1A PRKCB PTCH1 PTCH2 PTEN PTPN11 PTPRB PTPRD RAD21 RAD51D RAF1 RARA RB1 RBM10 RECQL4 RET RICTOR RINT1 RNF43 ROBO3 ROS1 RPTOR RUNX2 SDHA SETBP1 SETD2 SF3B1 SLC34A2 SLX4 SMAD4 SMARCA4 SMARCB1 SOCS1 SOX17 SOX9 STAG2 STAT3 STK11 TBX3 TET2 TGFBR1 TNFRSF14 TNFSF11 TOP2A TP53 TP63 TP73 TSC1 TSHZ3 TUBB3 UMPS WT1 XIAP XPO1 ZFHX3 ZFP36L1

Column: 13148_2023_1422_MOESM4_ESM.xlsx-S4C-Female-mGGO-Table_S4C_Genetical_discrepancies_between_SPLC_and_sMPLc_patients; 13148_2023_1422_MOESM4_ESM.xlsx-S4D-Male-mGGO-Table_S4D_Genetical_discrepancies_between_SPLC_and_sMPLc_patients; 13148_2023_1422_MOESM5_ESM.xlsx-Pts_with_mGGO_age_40-Table_S5D_Genetical_discrepancies_between_SPLC_and_sMPLc_patients; 13148_2023_1422_MOESM5_ESM.xlsx-Pts_with_mGGO_40_age_60-Table_S5E_Genetical_discrepancies_between_SPLC_and_sMPLc_patients; 13148_2023_1422_MOESM5_ESM.xlsx-Pts_with_mGGO_age_60-Table_S5F_Genetical_discrepancies_between_SPLC_and_sMPLc_patients
Caption: with GGO lesions, BRAF mutation was more found in the sMPLC group (16.3% vs. 2.**4**)  Additional file 4: Table S4. (A–F) Genetical discrepancies between SPLC and sMPLc patients
Genes (324): ABCA13 ABCB1 ABCC11 ABCC2 ABL1 ACACA ACIN1 ADAM29 ADCY1 AKT1 ALK AMER1 ANGPT1 ANKRD30A APC AR ARAF ARID1A ARID1B ARID2 ARID5B ASPM ASXL1 ATM ATR ATRX AURKB AXIN1 AXIN2 BAP1 BARD1 BCL10 BCL2A1 BCL2L1 BCL3 BCL6 BCOR BLM BRAF BRCA1 BRCA2 BRIP1 BTK C1QA CARD11 CASP8 CBL CCND2 CCNE1 CD22 CD274 CDC73 CDH1 CDH11 CDH23 CDK12 CDK13 CDK4 CDK8 CDKN1A CDKN1B CDKN2A CEBPA CHD4 CHEK2 CIC CNOT4 CNTN5 COL5A1 COL5A3 CREBBP CRLF2 CSF1R CSF3R CTCF CTNNA1 CTNNB1 CUL3 CYLD CYP2C19 DCC DDR2 DIS3L2 DMD DNMT3A DOT1L DRGX EEF1A1 EGFR ELF3 EMSY EP300 EPAS1 EPC1 EPHA2 EPHA3 EPHA5 EPHB1 EPHB2 EPHB6 EPPK1 ERBB2 ERBB3 ERBB4 ERCC1 ERCC5 EXT1 EXT2 EZH2 F8 FANCA FANCD2 FANCL FANCM FAT1 FAT2 FBXW7 FCRL4 FGF12 FGF23 FGF3 FGFR1 FGFR3 FGFR4 FLCN FLG FLT1 FLT3 FLT4 FMN2 FMR1 FOXA1 FOXL2 FOXO1 FOXP1 FUBP1 GATA1 GKN2 GLB1L3 GLI2 GRIN2A GRM3 H1-4 H2AC11 H2BC17 H3C11 H3C2 HDAC1 HDAC4 HECW1 HGF HNF1A IFITM3 IFNG IFNGR1 IGF1R IGF2 IKBKE IL21R IL7R IMPG1 ING1 INPP4B IRF2 IRS2 JAK1 JAK2 JAK3 JUN KDM5C KDM6A KDR KEL KIT KMT2A KMT2C KRAS LEF1 LPP LRP1B LRP4 LRRC7 LRRK2 MAP2K1 MAP2K2 MAP2K4 MAP3K1 MAP3K13 MAX MDM2 MDM4 MECOM MED12 MEF2B MEN1 MET MLH1 MLLT3 MNDA MPL MRE11 MS4A1 MSH3 MSH6 MST1R MTOR MUTYH MYC MYCL NAV3 NBN NF1 NF2 NFE2L2 NKX2-1 NOTCH1 NOTCH2 NOTCH3 NOTCH4 NRXN1 NSD1 NSD2 NTHL1 NTRK1 NTRK2 NTRK3 OR11G2 OR4A15 OR4C6 OR5L2 PAK3 PARP1 PBRM1 PCK1 PDGFRA PDGFRB PDK1 PIK3CA PIK3CB PIK3CG PIK3R1 PIK3R3 PLXNB2 PMS1 PMS2 POLD1 POLE POT1 PPP1R17 PPP2R1A PRKAA1 PTCH2 PTEN PTPN11 PTPRD RAB35 RAD50 RAD51B RAD54L RARA RB1 RBM10 RECQL RECQL4 RELN RET RICTOR RINT1 RNASEL RNF43 ROBO2 ROS1 RPGR RSPO3 RUNX1 RYR1 SDHA SEC31A SERPINB3 SERPINB4 SETD2 SGCZ SLC34A2 SLX4 SMAD2 SMAD4 SMARCA4 SMARCB1 SMO SOCS1 SOX2 SRC STAG2 STAT3 STK11 SYK TBX3 TCF7L2 TERT TGFBR1 TGFBR2 TJP1 TMEM127 TMPRSS2 TNFRSF14 TOP2A TP53 TP63 TRAF7 TRIO TSC1 TSC2 TSHR TSHZ3 TUBA3C U2AF1 UGT1A1 WNT5A WRN XRCC1 XRCC3 ZFHX3 ZFP36L1 ZNF384

Column: 13148_2023_1422_MOESM4_ESM.xlsx-S4E-Female-solid-Table_S4E_Genetical_discrepancies_between_SPLC_and_sMPLc_patients; 13148_2023_1422_MOESM4_ESM.xlsx-S4F-Male-solid-Table_S4F_Genetical_discrepancies_between_SPLC_and_sMPLc_patients; 13148_2023_1422_MOESM5_ESM.xlsx-Pts_with_solid_age_40-Table_S5G_Genetical_discrepancies_between_SPLC_and_sMPLc_patients; 13148_2023_1422_MOESM5_ESM.xlsx-Pts_with_solid_40_age_60-Table_S5H_Genetical_discrepancies_between_SPLC_and_sMPLc_patients; 13148_2023_1422_MOESM5_ESM.xlsx-Pts_with_solid_age_60-Table_S5I_Genetical_discrepancies_between_SPLC_and_sMPLc_patients
Caption: with GGO lesions, BRAF mutation was more found in the sMPLC group (16.3% vs. 2.**4**)  Additional file 4: Table S4. (A–F) Genetical discrepancies between SPLC and sMPLc patients
Genes (274): ABCA13 ABCC11 ABCG2 ABL1 ABL2 ABRAXAS1 ACIN1 ADCY1 ADGRA2 AKT1 AKT2 AKT3 ALK AMER1 AMOT APC ARAF ARID1A ARID1B ARID2 ARID5B ASTN1 ATM ATR ATRX AURKA AXIN1 B2M BAP1 BARD1 BCL2 BCL2A1 BCOR BRAF BRCA1 BRCA2 BRD2 BRD4 BRIP1 CARD11 CCNA1 CCNB3 CCND1 CDC73 CDH23 CDK12 CDK4 CDK8 CDKN1B CDKN2A CDKN2B CDKN2C CHD8 CHEK1 CHEK2 CIC CREBBP CRLF2 CSF1R CTNNA1 CTNNA2 CTNNB1 CTNND1 CUL3 CYLD CYP2D6 DDR1 DDR2 DNMT3A DOCK2 DOT1L DUSP22 EGFR ELOC EP300 EPAS1 EPCAM EPHA2 EPHA3 EPHA5 EPHA7 EPHB1 EPHB6 EPOR ERBB2 ERBB4 ERCC1 ERG ESR1 ETV1 ETV6 EXT1 EXT2 FANCA FANCD2 FANCL FANCM FAT1 FAT2 FAT3 FBXW7 FCGR3A FGF23 FGFR1 FGFR2 FGFR3 FGFR4 FLCN FLT1 FLT3 FLT4 FOXA1 FUBP1 FYN GAB2 GABRA6 GALNT12 GATA3 GNA11 GNAS GRIN2A GRM3 H1-2 H2AC16 H2BC12 H3C2 HDAC1 HGF HMCN1 HSD3B1 IDH1 IFNG IGF1R IKZF1 IL6ST IL7R ING1 INPP4B IRS2 ITK JAK1 JAK2 KDM5A KDM5C KDM6A KDR KEAP1 KIT KMT2A KMT2C KRAS KRTAP5-5 LRP1B LRRC7 MAP2K1 MAP2K2 MAP2K4 MAP3K1 MCL1 MDM2 MED12 MEF2B MET MMP2 MSH2 MSH3 MSH6 MST1R MTOR MYC MYCN MYD88 NBN NCOR1 NF1 NFKBIA NKX2-1 NOTCH1 NOTCH2 NOTCH3 NOTCH4 NPM1 NR1I2 NSD1 NTRK1 NTRK2 NTRK3 NUTM1 OR4C6 P2RY8 PABPC3 PAK3 PALB2 PARP1 PBRM1 PCK1 PDCD1 PDCD11 PDGFRA PDGFRB PIK3CA PIK3CG PMS1 PMS2 POLD1 POLE POT1 PPM1D PRDM16 PRKAR1A PRKN PTCH1 PTCH2 PTEN PTPRD PTPRT RAD50 RAD54L RAF1 RARA RB1 RBM10 RECQL4 RET RICTOR RIT1 RNASEL ROBO3 ROCK1 ROS1 RSPO2 RUNX1 RYR2 SDHA SEMA3A SERPINB4 SETD2 SLC22A2 SLX4 SMAD3 SMAD4 SMARCA4 SMARCB1 SMO SNTG1 SOX9 SRC STAG2 STK11 TAF1 TBX3 TERT TET2 TFE3 TGFBR2 TMPRSS2 TNFAIP3 TNFRSF14 TNN TNPO1 TOP1 TP53 TSC1 TSC2 TUBA3C U2AF1 USP8 WRN WT1 ZC3H11A ZFHX3 ZIC3 ZMAT3 ZNF804B

Column: 13148_2023_1422_MOESM3_ESM.xlsx-S3A-Table_S3A_Gene_mutation_landscape_in_SPLC_patients--Gender_Oriented; 13148_2023_1422_MOESM3_ESM.xlsx-S3B-Table_S3B_Gene_mutation_landscape_in_SPLC_patients--Age_Oriented; 13148_2023_1422_MOESM3_ESM.xlsx-S3C-Table_S3C_Gene_mutation_landscape_in_SPLC_patients--Nodule_size_Oriented; 13148_2023_1422_MOESM3_ESM.xlsx-S3D-Table_S3D_Gene_mutation_landscape_in_SPLC_patients--CT_feature_Oriented; 13148_2023_1422_MOESM3_ESM.xlsx-S3E-Table_S3E_Gene_mutation_landscape_in_SPLC_patients--Histology_Oriented
Caption: frequency of EGFR mutation was found in females (69.4% in the SPLC group and 6**3**)  Additional file 3: Table S3. (A) Gene mutation landscape in SPLC patients—gender-oriented. (B) Gene mutation landscape in SPLC patients—age-oriented. (C) Gene mutation landscape in SPLC patients—nodule size-oriented. (D) Gene mutation landscape in SPLC patients—CT feature-oriented. (E) Gene mutation landscape in SPLC patients—histology-oriented. (F) Gene mutation landscape in sMPLC patients—gender-oriented. (G) Gene mutation landscape in sMPLC patients—age-oriented. (H) Gene mutation landscape in sMPLC patients—nodule size-oriented. (I) Gene mutation landscape in sMPLC patients—CT feature-oriented. (J) Gene mutation landscape in sMPLC patients—histology-oriented
Genes (335): ABCB1 ABCC11 ABCC2 ABCG2 ABL1 ABL2 ABRAXAS1 ACIN1 ADGRA2 AKT1 AKT2 AKT3 ALK AMER1 AMOT ANGPT1 ANKRD30A APC ARAF ARID1A ARID1B ARID2 ARID5B ASPM ASTN1 ASXL1 ATM ATP12A ATR ATRX AURKA AURKB AXIN1 B2M BAP1 BARD1 BBS9 BCL10 BCL2 BCL2A1 BCOR BCORL1 BRAF BRCA1 BRCA2 BRD2 BRD4 BRIP1 BTK C1QA CARD11 CBL CCNA1 CCNB3 CD22 CDC73 CDH1 CDH11 CDH23 CDK12 CDK13 CDK4 CDKN1B CDKN2A CDKN2B CDKN2C CHEK1 CHEK2 CIC COL5A3 CREBBP CRLF2 CSF1R CTCF CTNNA1 CTNNB1 CTNND1 CUL3 CYLD CYP2D6 DDR1 DDR2 DIS3L2 DMD DNMT3A DOCK2 DOT1L DRGX EGFR EIF4A2 ELF3 ELOC EP300 EPAS1 EPCAM EPHA2 EPHA3 EPHA5 EPHA7 EPHB1 EPHB2 EPHB6 EPOR EPPK1 ERBB2 ERBB4 ERCC1 ERCC4 ERCC5 ERG ERRFI1 ESR1 ETV1 EXT1 EXT2 F8 FANCA FANCD2 FANCL FANCM FAT1 FAT2 FAT3 FBXW7 FCGR3A FGF3 FGFR1 FGFR2 FGFR3 FGFR4 FLCN FLG FLT1 FLT3 FLT4 FMN2 FOXA1 FOXO1 FUBP1 FYN GALNT12 GKN2 GNA11 GNAS GRIN2A GRM3 H1-2 H2AC11 H2AC16 H2BC12 H3C11 H3C2 HDAC1 HECW1 HGF HMCN1 HOXA11 IDH1 IFITM3 IFNG IFNGR1 IGF1R IKBKE IKZF1 IL21R IL6ST IL7R ING1 INPP4B IRF2 IRS2 ITK JAK1 JAK2 JAK3 KAT6A KDM5A KDM5C KDM6A KDR KEAP1 KIT KMT2A KMT2C KRAS KRTAP5-5 LRP1B LRRC7 LRRK2 MAP2K1 MAP2K2 MAP2K4 MAP3K1 MAX MCL1 MDM2 MED12 MEF2B MEN1 MET MLH1 MNDA MPL MS4A1 MSH3 MSH6 MST1R MTOR MYC MYCN MYD88 NAV3 NBN NCOR1 NF1 NF2 NFE2L2 NFKBIA NKX2-1 NOTCH1 NOTCH2 NOTCH3 NOTCH4 NR1I2 NRXN1 NSD1 NTRK1 NTRK2 NTRK3 NUTM1 OR4A15 OR4C6 OR5L2 P2RY8 PABPC3 PAK3 PALB2 PARP1 PBRM1 PCK1 PDCD1 PDCD11 PDGFRA PDGFRB PIK3CA PIK3CB PIK3CG PIK3R1 PMS1 PMS2 POLD1 POLE POT1 PPM1D PPP2R1A PRDM1 PRDM16 PREX2 PRKAR1A PRKN PTCH1 PTCH2 PTEN PTPRD PTPRT RAD50 RAD51D RAD54L RAF1 RARA RB1 RBM10 RECQL4 RET RICTOR RINT1 RIT1 RNASEL RNF43 ROBO3 ROS1 RPGR RSPO2 RSPO3 RUNX1 RUNX2 SDHA SEC31A SEMA3A SERPINB3 SERPINB4 SETD2 SF3B1 SLC22A2 SLC34A2 SLX4 SMAD3 SMAD4 SMARCA4 SMARCB1 SMO SNTG1 SOCS1 SOX17 SOX9 SRC STAG2 STAT3 STK11 TAF1 TBX3 TERT TET2 TGFBR2 TJP1 TMPRSS2 TNFAIP3 TNFRSF14 TNFSF11 TNN TNPO1 TOP1 TP53 TP63 TSC1 TSC2 U2AF1 USP8 WRN WT1 XRCC1 ZC3H11A ZFHX3 ZIC3 ZNF804B

Column: 13148_2023_1422_MOESM3_ESM.xlsx-S3F-Table_S3F_Gene_mutation_landscape_in_sMPLC_patients--Gender_Oriented; 13148_2023_1422_MOESM3_ESM.xlsx-S3G-Table_S3G_Gene_mutation_landscape_in_sMPLC_patients--Age_Oriented; 13148_2023_1422_MOESM3_ESM.xlsx-S3H-Table_S3H_Gene_mutation_landscape_in_sMPLC_patients--Nodule_size_Oriented; 13148_2023_1422_MOESM3_ESM.xlsx-S3I-Table_S3I_Gene_mutation_landscape_in_sMPLC_patients--CT_feature_Oriented; 13148_2023_1422_MOESM3_ESM.xlsx-S3J-Table_S3J_Gene_mutation_landscape_in_sMPLC_patients--Histology_Oriented
Genes (352): ABCA13 ABCB1 ABCC11 ABL1 ACACA ACIN1 ACTG1 ADAM29 ADCY1 AKT1 ALK AMER1 ANKRD30A APC AR ARAF ARID1A ARID1B ARID2 ARID5B ASXL1 ATM ATR ATRX AURKA AXIN1 AXIN2 B2M BAP1 BARD1 BCL10 BCL2A1 BCL2L1 BCL3 BCL6 BCOR BLM BMPR1A BRAF BRCA1 BRCA2 BRD2 BRD4 BRIP1 C1QA CARD11 CASP8 CBL CCNB3 CCND1 CCND2 CCNE1 CD22 CD274 CDC73 CDH1 CDH11 CDH18 CDH23 CDK12 CDK13 CDK4 CDK8 CDKN1A CDKN2A CDKN2B CEBPA CHD4 CHD8 CIC CNOT4 CNTN5 COL5A1 COL5A3 CREBBP CRLF2 CSF1R CSF3R CTNNA1 CTNNA2 CTNNB1 CUL3 CYLD CYP2C19 DAXX DCC DDR2 DIAPH1 DNMT3A DOT1L DUSP22 EEF1A1 EGFR EMSY EP300 EPAS1 EPC1 EPHA3 EPHA5 EPHB1 EPHB2 EPHB6 EPPK1 ERBB2 ERBB3 ERBB4 ERCC1 ERCC4 ERG ESR1 ETV6 EXT1 EXT2 EZH2 FANCA FANCC FANCL FANCM FAT1 FAT2 FBXW7 FCRL4 FGF12 FGF23 FGFR1 FGFR3 FGFR4 FH FLCN FLT1 FLT3 FLT4 FMN2 FMR1 FOXA1 FOXL2 FOXP1 GAB2 GABRA6 GATA1 GATA3 GLB1L3 GLI2 GNAS GRIN2A GRM3 H1-4 H2BC17 HCLS1 HDAC1 HDAC4 HGF HNF1A HSD3B1 IDH1 IFITM3 IFNG IGF1R IGF2 IKBKE IKZF1 IL21R IL7R IMPG1 ING1 INPP4B IRF2 IRS2 JAK1 JAK2 JAK3 JUN KCNJ5 KCNQ2 KDM5C KDM6A KDR KEAP1 KEL KIT KMT2A KMT2C KRAS LEF1 LPP LRP1B LRP2 LRP4 MAD1L1 MAF MAP2K1 MAP2K2 MAP2K4 MAP3K1 MAP3K13 MCL1 MDM2 MDM4 MECOM MED12 MEF2B MEN1 MET MITF MLLT3 MMP2 MPL MRE11 MSH2 MSH3 MSH6 MST1R MTOR MUTYH MYC MYCL MYD88 NAV3 NBN NCOR1 NF1 NF2 NFE2L2 NFKBIA NKX2-1 NOTCH1 NOTCH2 NOTCH3 NOTCH4 NPM1 NQO1 NRXN1 NSD1 NSD2 NTHL1 NTRK1 NTRK2 NTRK3 OR11G2 OR4C6 PAK3 PARP1 PAX5 PBRM1 PCK1 PDGFRA PDGFRB PDK1 PIK3CA PIK3CB PIK3CG PIK3R1 PIK3R3 PKHD1 PLCG1 PLCG2 PLXNB2 PMS2 POLD1 POLE POT1 PPP1R17 PPP2R1A PRDM1 PRKAA1 PRKAR1A PRKCB PRKN PTCH1 PTCH2 PTEN PTPN11 PTPRB PTPRD PTPRT RAB35 RAD21 RAD50 RAD51B RAD54L RAF1 RARA RB1 RBM10 RECQL RECQL4 RELN RET RICTOR RINT1 RNASEL ROBO2 ROCK1 ROS1 RPTOR RUNX1 RYR1 RYR2 SDHA SERPINB4 SETBP1 SETD2 SGCZ SLC34A2 SLX4 SMAD2 SMAD4 SMARCA4 SMARCB1 SMO SOCS1 SOX2 SOX9 SRC STAG2 STAT3 STK11 SYK TBX3 TCF7L2 TET2 TFE3 TGFBR1 TGFBR2 TMEM127 TMPRSS2 TNFRSF14 TOP2A TP53 TP63 TP73 TRAF7 TRIO TSC1 TSC2 TSHR TSHZ3 TUBA3C TUBB3 U2AF1 UGT1A1 UMPS WNT5A WRN WT1 XIAP XPO1 XRCC3 ZFHX3 ZFP36L1 ZMAT3 ZNF384
